Source: Rummagene, which extracts columns of genes from supplementary tables. Genes are given as human symbols even where the study used another organism, and not in the table's order.

Genes (17): BMAL1, BRCA1, CEBPB, E2F1, E2F7, FOXM1, HIF1A, KAT2B, KDM1A, MYBL2, PPARG, PRKDC, SNAI2, STAT1, TEAD4, USF1, YY1
Column: Table_2.doc-0-Gene
Caption: Click here for additional data file

Genes (17): CBX3, CENPA, EHF, FOXK1, FOXP3, HOXB7, HOXC11, HOXC9, HSF1, IRF3, MAZ, NSD2, PML, RNF2, STAT2, TBL1XR1, TP63
Column: Table_2.doc-0-Gene_1
Caption: Click here for additional data file

Paper: PMC8421032
